Source: Rummagene, which extracts columns of genes from supplementary tables. Genes are given as human symbols even where the study used another organism, and not in the table's order.

Genes (1795): A1BG, A2M, AARS2, AASS, ABCA1, ABCB8, ABCC10, ABCC2, ABCG5, ABHD11, ABL1, ABLIM2, ACAD9, ACADSB, ACAN, ACKR2, ACLY, ACOD1, ACOT11, ACR, ACSBG1, ACSL5, ACSS1, ACTN3, ADA, ADAD1, ADAD2, ADAM15, ADAM17, ADAM2, ADAM32, ADAM33, ADAM8, ADAM9, ADAMDEC1, ADAMTS16, ADAMTSL1, ADAMTSL2, ADAP1, ADCY10, ADGRA3, ADGRD1, ADGRG2, ADGRG3, ADGRG5, ADGRG6, AEBP1, AFAP1, AFAP1L1, AFM, AFTPH, AGGF1, AGPAT2, AGRN, AHSG, AK8, AKAP11, AKAP13, AKAP9, AKNA, ALB, ALDH16A1, ALDH1A3, ALDH3A2, ALDH8A1, ALG14, ALG5, ALPK2, ALPK3, ALPL, AMBN, AMER1, ANAPC4, ANK1, ANKFY1, ANKLE2, ANKMY2, ANKRD11, ANO2, ANO5, ANPEP, ANTXR2, AP3B1, AP3B2, AP5Z1, APBB1IP, APEX2, APLF, APMAP, APOA2, APOA5, APOB, APOH, APPL2, ARHGAP15, ARHGAP18, ARHGAP20, ARHGAP21, ARHGAP27, ARHGAP30, ARHGAP31, ARHGAP32, ARHGAP35, ARHGAP36, ARHGEF10, ARHGEF10L, ARHGEF11, ARHGEF12, ARHGEF17, ARHGEF40, ARID4A, ARSA, ARSK, ARVCF, ASB2, ASB9, ASCC2, ASH1L, ASXL1, ASXL2, ATAD5, ATF4, ATF7IP2, ATM, ATP10B, ATP12A, ATP13A2, ATP13A4, ATP4B, ATP6V0D2, ATXN7L1, AUH, AXDND1, AXIN1, B3GLCT, BAG5, BAG6, BAIAP3, BANK1, BANP, BBS10, BBS9, BCAM, BCAN, BCAR3, BCAT1, BCCIP, BCL2L15, BCL9, BCL9L, BCLAF3, BCO1, BCO2, BCOR, BCR, BDKRB2, BDP1, BIN2, BIRC3, BLTP3B, BMAL2, BMP15, BMP6, BNIP5, BOC, BPI, BRAP, BRD7, BRME1, BRWD3, BSN, BTD, BTNL9, BUB1, BUB1B, C10orf71, C10orf90, C16orf54, C18orf54, C1GALT1, C1QTNF2, C1orf116, C1orf141, C1orf74, C2CD3, C5orf34, C6orf58, C7, C8orf34, C8orf74, CA12, CABCOCO1, CABIN1, CABYR, CACNA1E, CACNG5, CAD, CALCR, CALD1, CALHM2, CALHM6, CANX, CAPN10, CARS1, CASKIN2, CASP8AP2, CASS4, CATSPER3, CATSPER4, CBLN3, CC2D2A, CCDC110, CCDC112, CCDC138, CCDC141, CCDC146, CCDC157, CCDC158, CCDC160, CCDC175, CCDC178, CCDC191, CCDC30, CCDC40, CCDC51, CCDC59, CCDC66, CCDC73, CCDC78, CCDC81, CCDC82, CCDC83, CCDC85A, CCDC88A, CCDC88B, CCDC88C, CCL1, CCL25, CCP110, CCR10, CCR5, CCR8, CCSAP, CCSER2, CD101, CD109, CD151, CD163, CD19, CD22, CD244, CD2AP, CD3D, CD48, CD6, CD74, CD79B, CD82, CD83, CD84, CDADC1, CDC42BPB, CDC45, CDCA3, CDCP1, CDH1, CDH12, CDH19, CDH20, CDH4, CDHR1, CDHR4, CDK18, CDON, CDT1, CEBPZ, CENPC, CENPE, CENPQ, CEP104, CEP128, CEP162, CEP164, CEP250, CEP290, CEP44, CEP57L1, CEP63, CEP68, CEP70, CERK, CERS4, CERS5, CFAP126, CFAP20DC, CFAP251, CFAP276, CFAP43, CFAP65, CFAP97, CFI, CFP, CFTR, CHAF1A, CHCHD6, CHDH, CHRDL2, CHRND, CHST10, CHST15, CHTF18, CHUK, CIART, CIC, CIITA, CIPC, CIZ1, CKAP2L, CLASP2, CLCA1, CLDN15, CLDN18, CLEC16A, CLEC1B, CLEC4D, CLGN, CLHC1, CLIP1, CLK1, CLK4, CLMN, CLNK, CMBL, CNGA4, CNOT12, CNST, CNTLN, CNTNAP4, CNTRL, COG5, COIL, COL10A1, COL14A1, COL15A1, COL17A1, COL22A1, COL27A1, COL4A1, COL4A4, COL4A5, COL4A6, COL6A6, COL7A1, COL8A1, COL9A3, COPG1, COQ2, CORIN, COX15, CP, CPA1, CPA6, CPAP, CPD, CPED1, CPM, CPQ, CPS1, CPT1C, CPT2, CPVL, CRAMP1, CREB3, CREB3L4, CRPPA, CRTC3, CRYBG2, CSF1, CSF1R, CSF2, CSF3R, CSRP1, CST7, CTBP2, CTC1, CTCFL, CTSA, CTSO, CTSW, CTU2, CUBN, CUL1, CUL7, CUL9, CX3CR1, CXCL16, CXCR3, CYP17A1, CYP1A1, CYP1B1, CYP27A1, CYP27B1, CYP4V2, DACT1, DACT2, DARS2, DBF4, DBR1, DBX1, DCHS1, DCHS2, DCLRE1A, DCLRE1C, DCP2, DCSTAMP, DCT, DDIAS, DDIT4L, DDR2, DDX10, DENND2A, DENND2D, DEPDC1, DEPDC5, DFFB, DGKE, DGKH, DHRS1, DHX32, DHX34, DHX37, DIPK1C, DIRAS1, DIS3, DLEC1, DLK2, DMBT1, DMRT1, DMXL1, DNA2, DNAAF1, DNAAF5, DNAAF8, DNAJC1, DNASE1L3, DNMBP, DNTT, DOCK1, DOK1, DOK7, DOP1A, DOP1B, DPH1, DPH2, DPP7, DRC11, DRC2, DRC7, DRD3, DSC2, DSC3, DSE, DSG2, DSG3, DSN1, DTHD1, DUS2, DUSP11, DYNC2I2, E2F7, E2F8, ECI1, ECM1, ECM2, ECT2, EDEM3, EFCAB5, EFCAB6, EFHB, EHBP1L1, EHF, EIF2A, EIF2AK3, EIF2AK4, EIF4EBP1, EIF4H, EIF5B, EIPR1, ELAC2, ELOVL5, ELP2, EMB, EMILIN2, ENPP3, ENTR1, ENTREP2, EP300, EPAS1, EPB41L5, EPB42, EPCAM, EPG5, EPGN, EPHX2, EPS15, EPS8L3, ERCC6, ERCC6L, ERI2, ERICH3, ERMARD, ERN2, ERO1B, ERP27, ESCO1, ESR1, ESYT1, ETAA1, EVC2, EXD1, EXOSC7, F10, F11R, F13A1, F2, F2R, F2RL1, F5, F8, F9, FAAH, FABP2, FADS2, FAM124B, FAM131C, FAM135A, FAM13A, FAM149B1, FAM151A, FAM161A, FAM171A2, FAM185A, FAM194C, FAM227A, FAM3B, FAN1, FANCA, FAR1, FAR2, FASN, FAT4, FBH1, FBXO25, FBXO34, FBXO43, FBXO6, FBXW9, FCMR, FGD3, FGD4, FGD6, FGFRL1, FGG, FGR, FH, FHAD1, FHOD1, FIBCD1, FIRRM, FKBP15, FLI1, FLT1, FN3K, FNDC1, FNIP1, FOXN4, FOXRED1, FRAS1, FREM1, FREM2, FRK, FRMD3, FRMD8, FSAF1, FSD2, FSIP1, FURIN, G2E3, GAB3, GAK, GAL, GALC, GALNT15, GANC, GARIN2, GAS2L1, GAS2L3, GBA2, GBF1, GC, GCC2, GCM2, GEMIN5, GEN1, GGCX, GIT2, GK5, GLB1, GLCCI1, GLDN, GLI3, GLMP, GM2A, GNL3, GOLGA1, GOLGA3, GOLGA4, GOLGB1, GOLIM4, GOLPH3L, GOPC, GP2, GPALPP1, GPAM, GPANK1, GPAT2, GPATCH3, GPATCH4, GPC1, GPR156, GPR39, GPR55, GPR84, GPRC5A, GPRIN1, GPRIN3, GPT, GRAMD1A, GRAMD1B, GRAMD1C, GRAMD4, GRHL2, GRIN2A, GSDMD, GSE1, GSTO2, GSTZ1, GTF3A, GTF3C4, GTF3C6, GTPBP3, GTPBP8, GTSE1, GUCY2C, GUCY2F, GZMA, H1-8, H6PD, HABP2, HABP4, HACD3, HAO2, HAPLN1, HARS2, HASPIN, HAUS5, HAUS8, HCK, HDAC5, HEATR3, HEBP2, HECW1, HEG1, HELB, HELQ, HES6, HFM1, HGFAC, HGS, HIVEP2, HIVEP3, HK3, HMGCL, HMGCR, HOXD1, HPS1, HPS4, HPS5, HR, HROB, HS1BP3, HSD11B1, HSD17B3, HSD17B7, HSDL2, HSH2D, HSPG2, HTT, HUNK, HYLS1, HYOU1, IARS1, IBTK, ICE1, ICE2, IDNK, IDO1, IDO2, IER2, IFIH1, IFNK, IFNLR1, IFT74, IGF2, IGF2R, IGFALS, IGHMBP2, IGSF1, IGSF21, IGSF23, IGSF5, IKBKG, IKZF3, IL12B, IL12RB1, IL1A, IL1RN, IL21, IL21R, IL22RA1, IL22RA2, IL33, IL5RA, IL6, IL7R, IMMP2L, INHA, INHBC, INPP5A, INPP5D, INPP5K, INSYN2A, INTS2, IQCC, IQCN, IQGAP3, IRAK1, IRAK4, IRF2, IRF3, ISG20L2, ISLR2, ITFG1, ITGA2B, ITGAE, ITIH1, ITIH4, ITIH5, ITSN2, JADE3, JAML, JCAD, JMY, KANK1, KANSL3, KAT6A, KATNIP, KCNA1, KCNA10, KCNAB3, KCNMB1, KCNN4, KCNU1, KCNV2, KDM8, KEL, KIAA0586, KIAA1210, KIAA1549, KIAA1614, KIAA1671, KIAA1755, KIF19, KIF24, KIFC2, KIZ, KLC3, KLF1, KLF11, KLHDC7A, KLHL21, KLHL38, KLK6, KMO, KMT2A, KMT2C, KRT84, L3MBTL2, LACTB2, LAG3, LAMA1, LAMA2, LAMA3, LAMA4, LAMC3, LAMP2, LARS1, LBR, LCA5, LCT, LDAH, LDB3, LETM2, LGALS3BP, LHFPL7, LIG1, LIG3, LIG4, LIMCH1, LIMK2, LINS1, LIPC, LIPT2, LMF1, LMNTD1, LMO7, LMOD3, LMTK2, LMTK3, LOXL2, LPCAT1, LPIN1, LPP, LRATD2, LRBA, LRFN2, LRFN4, LRGUK, LRIF1, LRIG3, LRIT1, LRIT2, LRP10, LRP4, LRRC15, LRRC19, LRRC30, LRRC32, LRRC56, LRRC66, LRRC8E, LRRK2, LSS, LTBP1, LTBP2, LTF, LTN1, LUZP1, LVRN, LYPD3, LYPD4, LYPLAL1, LYST, MAMDC4, MAML3, MAN2A1, MANEA, MANSC1, MAP3K20, MAP3K4, MAP7D3, MAPDA, MAPK8IP1, MAPT, MARCHF10, MARCO, MARF1, MARK3, MASP2, MAST3, MASTL, MATK, MATN4, MAVS, MBD4, MC2R, MCM3AP, MCMDC2, MDC1, MEAK7, MECR, MEFV, MEGF8, MEOX1, MEP1A, MERTK, MET, METTL24, METTL4, MGLL, MIA3, MICAL1, MIDEAS, MIGA1, MILR1, MIS18BP1, MKI67, MLH3, MLIP, MLPH, MLXIP, MME, MMS19, MOCOS, MOGS, MORN2, MOV10L1, MOXD1, MPDZ, MPHOSPH6, MPHOSPH9, MRAP2, MROH9, MRPL32, MRPL38, MS4A2, MSH2, MST1, MST1R, MSTO1, MTARC2, MTCL1, MTERF2, MTERF3, MTIF2, MTMR11, MTO1, MTRF1, MTRR, MTUS2, MUS81, MVK, MXRA8, MYBBP1A, MYCBPAP, MYDGF, MYLK3, MYO18B, MYO19, MYO9A, MYOC, MYRF, MYT1L, NAA16, NAALAD2, NAF1, NAGK, NAT10, NAV3, NBAS, NBEAL1, NCAPD2, NCAPD3, NCAPG, NCAPG2, NCAPH, NCEH1, NCKAP5, NCOA4, NCOR1, NDRG1, NDUFS3, NECTIN1, NEIL1, NEIL3, NEK4, NEK8, NEMP2, NET1, NFAT5, NFKBID, NFKBIL1, NFXL1, NGLY1, NHSL1, NID2, NISCH, NLRC5, NLRP5, NME8, NMI, NOD1, NOL11, NOM1, NOTCH4, NPAS1, NPAT, NPFFR2, NPHP1, NPHP4, NPHS1, NR0B2, NR1H3, NR6A1, NRDE2, NRIP1, NRROS, NSD1, NSRP1, NT5C, NTN5, NUDCD1, NUDT13, NUDT17, NUDT18, NUP205, NUP210L, NUSAP1, NUTM1, NWD2, NYAP1, OCIAD1, OCRL, ODAD1, OLR1, OMA1, ORC2, ORC3, ORC5, ORC6, OSBP2, OSMR, OSTN, OTOL1, OTUD3, OTUD7B, OVCH2, OXNAD1, OXR1, OXTR, P2RX6, P4HA1, P4HTM, PACS2, PADI1, PADI4, PADI6, PAFAH2, PAICS, PALB2, PALM3, PAPLN, PAPPA, PAPPA2, PAQR8, PARD6B, PARP14, PARP2, PATJ, PBXIP1, PCARE, PCDH12, PCED1B, PCK1, PCK2, PCM1, PDCD1, PDE4DIP, PDIA4, PDXDC1, PDZD2, PDZD8, PDZK1IP1, PECAM1, PEPD, PERM1, PEX1, PEX10, PFAS, PGLYRP2, PHACTR1, PHACTR2, PHF10, PHF14, PHF21A, PHLDB1, PHLDB2, PHRF1, PIF1, PIGG, PIGO, PIGW, PIGZ, PIK3IP1, PIKFYVE, PINK1, PIP5KL1, PIWIL4, PKD1, PKHD1, PKHD1L1, PKN3, PLA2G10, PLA2G2C, PLA2G4E, PLA2R1, PLAAT1, PLAU, PLB1, PLBD1, PLBD2, PLCB3, PLCE1, PLCZ1, PLEKHA4, PLEKHG2, PLEKHG4, PLEKHH1, PLEKHJ1, PLGRKT, PLIN2, PLIN4, PLOD3, PLPP6, PLSCR4, PMEL, PMFBP1, PMS1, PNKP, PNLIP, PNPLA1, PNPLA2, POC1A, POC5, PODN, POLD1, POLDIP3, POLE4, POLI, POLK, POLN, POLR1E, POLR1F, POLR1G, POLRMT, POMT1, POP1, POSTN, POU2F1, PPARGC1B, PPCDC, PPL, PPM1M, PPOX, PPP1R13B, PPP1R15A, PPP1R15B, PPP1R16A, PPP1R1A, PPP1R21, PPP1R26, PPP1R3A, PPP1R42, PPP1R9A, PPP2R5C, PPP6R1, PPP6R3, PPRC1, PPT1, PRDM13, PRDM16, PREPL, PRIMPOL, PRKD1, PRMT2, PRMT2IP, PRMT9, PRODH2, PROS1, PROSER1, PROSER2, PROX2, PRR11, PRR14, PRRC2A, PRRC2C, PRRT3, PRSS23, PRSS36, PRUNE2, PRXL2A, PSD3, PSMD4, PTCH2, PTGDR, PTGR1, PTH2, PTPN22, PTPRC, PTPRF, PTPRN, PTPRQ, PTPRZ1, PUDP, PUS1, PUS7L, PUSL1, PWP1, PWWP3A, PXMP4, PYGL, PYROXD2, RAB11FIP2, RAB11FIP3, RAB11FIP4, RAB3GAP2, RABL6, RAD18, RAD51D, RADX, RAG1, RALGAPA2, RAPGEF1, RARS1, RASA1, RASAL1, RASGEF1A, RASGEF1C, RASL11A, RASSF4, RASSF6, RASSF7, RB1CC1, RBBP8NL, RBL2, RBM19, RBM28, RBM33, RBM44, RBM48, RBMS2, RBPJL, RCCD1, RCSD1, RDH12, RDH5, REC8, RECK, RELCH, RELT, REM1, RESF1, RETSAT, REV1, REV3L, REXO1, RFC1, RGS16, RGS18, RGS20, RGS22, RGS5, RGS9BP, RHAG, RHBDD1, RIC8A, RIF1, RIMBP2, RIN1, RINL, RITA1, RMDN2, RNASE6, RNASEL, RNF145, RNF151, RNF17, RNF180, RNF215, RNF32, RNF43, RNF6, ROM1, RP1L1, RPAP1, RPGRIP1L, RPP38, RPS6KC1, RREB1, RRP1B, RSF1, RSPH4A, RTL9, RTN4, RTTN, RUBCNL, RUNX3, RWDD2B, RXRA, RXYLT1, S100PBP, S1PR4, SAAL1, SACK1C, SACK1G, SACK1H, SAMD11, SAMSN1, SART1, SASS6, SAXO1, SAXO4, SAXO6, SCAF11, SCARB2, SCARF1, SCEL, SCLY, SCMH1, SCML2, SCN10A, SCN11A, SCN4A, SCN5A, SCRN1, SCRN3, SDC2, SDC4, SDCBP2, SDK1, SEBOX, SEC16A, SECISBP2, SEL1L3, SELL, SENP5, SERPINA5, SERPINC1, SERPINE1, SERPINE3, SERPINF1, SERPING1, SERPINI1, SETD1B, SETD3, SETD7, SETX, SFI1, SFMBT1, SFSWAP, SFTPB, SH2D5, SH3TC1, SH3TC2, SH3YL1, SHARPIN, SHOC1, SHROOM3, SHROOM4, SI, SIRT5, SIRT6, SKOR1, SKOR2, SLAMF1, SLAMF6, SLC13A2, SLC13A3, SLC15A1, SLC16A4, SLC16A7, SLC17A1, SLC17A5, SLC18A1, SLC19A1, SLC19A2, SLC20A1, SLC22A16, SLC22A7, SLC23A3, SLC24A1, SLC26A9, SLC27A2, SLC27A6, SLC2A12, SLC35A5, SLC35D4, SLC36A2, SLC37A2, SLC37A3, SLC37A4, SLC38A1, SLC38A10, SLC39A4, SLC39A6, SLC3A1, SLC40A1, SLC41A3, SLC43A2, SLC44A4, SLC51A, SLC7A2, SLC7A6, SLC7A6OS, SLC8B1, SLC9A1, SLCO2A1, SLCO4C1, SLFNL1, SLIT3, SLK, SLX4, SMARCAL1, SMC1B, SMO, SMOC2, SMPDL3B, SMTNL1, SMYD4, SNX8, SOCS3, SORBS3, SORL1, SOWAHB, SOX30, SPACA1, SPAG17, SPAG5, SPAG8, SPARCL1, SPATA21, SPC25, SPDL1, SPHKAP, SPI1, SPICE1, SPIDR, SPOCD1, SPP1, SPR, SPTA1, SPTB, SPTY2D1, SRD5A1, SRFBP1, SRGN, SRRD, SSH2, SSR1, ST8SIA1, STAB2, STAC, STAG3, STEAP3, STEAP4, STIL, STIM2, STKLD1, STOX1, STRA6, STRA8, STRN, STRN3, STX18, SUGP1, SULT2B1, SUN2, SUOX, SURF2, SUSD1, SUSD3, SVEP1, SYCP2L, SYDE2, SYNE3, SYNE4, SYNGR4, SYNM, SYNPO2, SYT12, SYT13, SYTL2, SYTL3, SYTL4, SZT2, TACC2, TACC3, TAF1C, TAF2, TANC1, TANGO6, TAP1, TARBP1, TARS2, TASOR, TBATA, TBC1D2, TBC1D22A, TBC1D31, TBC1D5, TBCD, TBL3, TBX10, TBXT, TCEANC2, TCF25, TCN2, TCOF1, TDP2, TDRD1, TDRD12, TDRD6, TDRD7, TDRD9, TECPR2, TEDC1, TEFM, TEP1, TERF1, TERF2IP, TESK2, TET2, TET3, TEX11, TEX14, TEX35, TEX9, TFF2, TG, TGFBR3, TGM3, THAP12, THBD, THBS2, THEM5, THEMIS2, THSD1, THUMPD2, THY1, TICRR, TIGD5, TIMELESS, TIMP4, TINAGL1, TJAP1, TJP2, TJP3, TK2, TKFC, TLE6, TLR2, TLR6, TLR7, TMC5, TMEM106C, TMEM131L, TMEM132A, TMEM171, TMEM174, TMEM182, TMEM190, TMEM205, TMEM219, TMEM245, TMEM26, TMEM45B, TMEM51, TMEM63C, TMEM74B, TMEM86A, TMF1, TMPRSS11A, TMPRSS13, TMPRSS9, TMTC4, TMX3, TNC, TNFAIP2, TNFRSF11A, TNR, TNS1, TOMM34, TONSL, TOP2A, TOP3A, TOPAZ1, TOPBP1, TOR1AIP1, TOR1AIP2, TOX3, TP53, TP53I13, TPD52, TRADD, TRAF2, TRAF3IP3, TRANK1, TREML2, TRIB1, TRIM29, TRIM32, TRIM58, TRIM59, TRIM65, TRIM68, TRMT1, TRMT13, TRPM4, TRPM6, TRPV1, TRPV6, TSC1, TSC22D1, TSC22D2, TSGA10IP, TSHB, TSHZ3, TSNAXIP1, TSPAN3, TSPAN32, TSPAN8, TSPYL2, TSTD2, TTBK2, TTC22, TTC23, TTC27, TTC28, TTC29, TTC3, TTC5, TTC8, TTF1, TTF2, TTI2, TTLL4, TUBGCP2, TUBGCP6, TULP3, TULP4, TWF1, TXNDC2, TXNRD2, TYK2, TYMS, TYROBP, TYW3, UACA, UBA7, UBE2J2, UBE3B, UBE3D, UBXN1, UBXN10, UGGT2, ULK2, ULK3, UMODL1, UMPS, UNC13D, UNC45A, UNC79, UPRT, URB1, URGCP, UROC1, UROS, USF3, USP11, USP19, USP42, USP44, UTP20, UTRN, UVSSA, VARS2, VASN, VAV1, VAX2, VCF1, VDR, VEPH1, VEZT, VGF, VIL1, VILL, VIPR1, VIT, VMA12, VPS13C, VPS72, VSIG10, VSIG10L, VWF, WAS, WBP2NL, WBP4, WDFY4, WDR25, WDR27, WDR4, WDR44, WDR54, WDR62, WDR72, WDR73, WDR90, WDR97, WEE2, WFDC2, WHAMM, WIPF2, WNT10B, WRAP53, WRAP73, WRN, XDH, XKR9, XPA, XRCC4, XRCC5, XRRA1, XYLT2, YIPF6, YIPF7, YJU2B, YTHDF3, ZBBX, ZBTB11, ZBTB24, ZBTB35, ZBTB4, ZBTB40, ZBTB48, ZBTB49, ZBTB6, ZC2HC1C, ZC3H12A, ZC3H12B, ZC3H12C, ZC3H3, ZC3H8, ZC3HAV1, ZCCHC8, ZCWPW1, ZDHHC1, ZDHHC24, ZFAND2A, ZFAND3, ZFAND4, ZFHX3, ZFPM1, ZFYVE16, ZFYVE26, ZFYVE9, ZHX3, ZMAT1, ZMYND15, ZNF142, ZNF205, ZNF235, ZNF236, ZNF280D, ZNF292, ZNF316, ZNF318, ZNF32, ZNF335, ZNF358, ZNF398, ZNF407, ZNF451, ZNF467, ZNF473, ZNF516, ZNF518A, ZNF598, ZNF606, ZNF667, ZNF697, ZNF777, ZNF786, ZNF804A, ZNF804B, ZNFX1, ZNRF3, ZPBP, ZPR1, ZSCAN10, ZSCAN25, ZSWIM2, ZSWIM3, ZSWIM9, ZW10, ZWILCH
Column: mmc6.xlsx-Table_S5-Unnamed_75

Genes (1794): A1BG, A2M, AARS2, AASS, ABCA1, ABCB8, ABCC10, ABCC2, ABCG5, ABHD11, ABL1, ABLIM2, ACAD9, ACADSB, ACAN, ACKR2, ACLY, ACOD1, ACOT11, ACR, ACSBG1, ACSL5, ACSS1, ACTL10, ACTN3, ADA, ADAD1, ADAD2, ADAM15, ADAM17, ADAM2, ADAM32, ADAM33, ADAM8, ADAM9, ADAMDEC1, ADAMTS16, ADAMTSL1, ADAMTSL2, ADAP1, ADCY10, ADGRA3, ADGRD1, ADGRG2, ADGRG3, ADGRG5, ADGRG6, AEBP1, AFAP1, AFAP1L1, AFM, AFTPH, AGGF1, AGPAT2, AGRN, AHSG, AK8, AKAP11, AKAP13, AKAP9, AKNA, ALB, ALDH16A1, ALDH1A3, ALDH3A2, ALDH8A1, ALG14, ALG5, ALPK2, ALPK3, ALPL, AMBN, AMER1, ANAPC4, ANK1, ANKFY1, ANKLE2, ANKMY2, ANKRD11, ANO2, ANO5, ANPEP, ANTXR2, AP3B1, AP3B2, AP5Z1, APBB1IP, APEX2, APLF, APMAP, APOA2, APOA5, APOB, APOH, APPL2, ARHGAP15, ARHGAP18, ARHGAP20, ARHGAP21, ARHGAP27, ARHGAP30, ARHGAP31, ARHGAP32, ARHGAP35, ARHGAP36, ARHGEF10, ARHGEF10L, ARHGEF11, ARHGEF12, ARHGEF17, ARHGEF40, ARID4A, ARSA, ARSK, ARVCF, ASB2, ASB9, ASCC2, ASH1L, ASXL1, ASXL2, ATAD5, ATF4, ATF7IP2, ATM, ATP10B, ATP12A, ATP13A2, ATP13A4, ATP4B, ATP6V0D2, ATXN7L1, AUH, AXDND1, AXIN1, B3GLCT, BAG5, BAG6, BAIAP3, BANK1, BANP, BBS10, BBS9, BCAM, BCAN, BCAR3, BCAT1, BCCIP, BCL2L15, BCL9, BCL9L, BCLAF3, BCO1, BCO2, BCOR, BCR, BDKRB2, BDP1, BIN2, BIRC3, BLTP3B, BMAL2, BMP15, BMP6, BNIP5, BOC, BPI, BRAP, BRD7, BRME1, BRWD3, BSN, BTD, BTNL9, BUB1, BUB1B, C10orf71, C10orf90, C16orf54, C18orf54, C1GALT1, C1QTNF2, C1orf116, C1orf141, C1orf74, C2CD3, C5orf34, C6orf58, C7, C8orf34, C8orf74, CA12, CABCOCO1, CABIN1, CABYR, CACNA1E, CACNG5, CAD, CALCR, CALD1, CALHM2, CALHM6, CANX, CAPN10, CARS1, CASKIN2, CASP8AP2, CASS4, CATSPER3, CATSPER4, CBLN3, CC2D2A, CCDC110, CCDC112, CCDC138, CCDC141, CCDC146, CCDC157, CCDC158, CCDC160, CCDC175, CCDC178, CCDC191, CCDC30, CCDC40, CCDC51, CCDC59, CCDC66, CCDC73, CCDC78, CCDC81, CCDC82, CCDC83, CCDC85A, CCDC88A, CCDC88B, CCDC88C, CCL1, CCL25, CCP110, CCR10, CCR5, CCR8, CCSAP, CCSER2, CD101, CD109, CD151, CD163, CD19, CD22, CD244, CD2AP, CD3D, CD48, CD6, CD74, CD79B, CD82, CD83, CD84, CDADC1, CDC42BPB, CDC45, CDCA3, CDCP1, CDH1, CDH12, CDH19, CDH20, CDH4, CDHR1, CDHR4, CDK18, CDON, CDT1, CEBPZ, CENPC, CENPE, CENPQ, CEP104, CEP128, CEP162, CEP164, CEP250, CEP290, CEP44, CEP57L1, CEP63, CEP68, CEP70, CERK, CERS4, CERS5, CFAP126, CFAP20DC, CFAP251, CFAP276, CFAP43, CFAP65, CFAP97, CFI, CFP, CFTR, CHAF1A, CHCHD6, CHDH, CHRDL2, CHRND, CHST10, CHST15, CHTF18, CHUK, CIART, CIC, CIITA, CIPC, CIZ1, CKAP2L, CLASP2, CLCA1, CLDN15, CLDN18, CLEC16A, CLEC1B, CLEC4D, CLGN, CLHC1, CLIP1, CLK1, CLK4, CLMN, CLNK, CMBL, CNGA4, CNOT12, CNST, CNTLN, CNTNAP4, CNTRL, COG5, COIL, COL10A1, COL14A1, COL15A1, COL17A1, COL22A1, COL27A1, COL4A1, COL4A4, COL4A5, COL4A6, COL6A6, COL7A1, COL8A1, COL9A3, COPG1, COQ2, CORIN, COX15, CP, CPA1, CPA6, CPAP, CPD, CPED1, CPM, CPQ, CPS1, CPT1C, CPT2, CPVL, CRAMP1, CREB3, CREB3L4, CRPPA, CRTC3, CRYBG2, CSF1, CSF1R, CSF2, CSF3R, CSRP1, CST7, CTBP2, CTC1, CTCFL, CTSA, CTSO, CTSW, CTU2, CUBN, CUL1, CUL7, CUL9, CX3CR1, CXCL16, CXCR3, CYP17A1, CYP1A1, CYP1B1, CYP27A1, CYP27B1, CYP4V2, DACT1, DACT2, DARS2, DBF4, DBR1, DBX1, DCHS1, DCHS2, DCLRE1A, DCLRE1C, DCP2, DCSTAMP, DCT, DDIAS, DDIT4L, DDR2, DDX10, DENND2A, DENND2D, DEPDC1, DEPDC5, DFFB, DGKE, DGKH, DHRS1, DHX32, DHX34, DHX37, DIPK1C, DIRAS1, DIS3, DLEC1, DLK2, DMBT1, DMRT1, DMXL1, DNA2, DNAAF1, DNAAF5, DNAAF8, DNAJC1, DNASE1L3, DNMBP, DNTT, DOCK1, DOK1, DOK7, DOP1A, DOP1B, DPH1, DPH2, DPP7, DRC11, DRC2, DRC7, DRD3, DSC2, DSC3, DSE, DSG2, DSG3, DSN1, DTHD1, DUS2, DUSP11, DYNC2I2, E2F7, E2F8, ECI1, ECM1, ECM2, ECT2, EDEM3, EFCAB5, EFCAB6, EFHB, EHBP1L1, EHF, EIF2A, EIF2AK3, EIF2AK4, EIF4EBP1, EIF4H, EIF5B, EIPR1, ELAC2, ELOVL5, ELP2, EMB, EMILIN2, ENPP3, ENTR1, ENTREP2, EP300, EPAS1, EPB41L5, EPB42, EPCAM, EPG5, EPGN, EPHX2, EPS15, EPS8L3, ERCC6, ERCC6L, ERI2, ERICH3, ERMARD, ERN2, ERO1B, ERP27, ESCO1, ESR1, ESYT1, ETAA1, EVC2, EXD1, EXOSC7, F10, F11R, F13A1, F2, F2R, F2RL1, F5, F8, F9, FAAH, FABP2, FADS2, FAM124B, FAM131C, FAM135A, FAM13A, FAM149B1, FAM151A, FAM161A, FAM171A2, FAM185A, FAM194C, FAM227A, FAM3B, FAN1, FANCA, FAR1, FAR2, FASN, FAT4, FBH1, FBXO25, FBXO34, FBXO43, FBXO6, FBXW9, FCMR, FGD3, FGD4, FGD6, FGFRL1, FGG, FGR, FH, FHAD1, FHOD1, FIBCD1, FIRRM, FKBP15, FLI1, FLT1, FN3K, FNDC1, FNIP1, FOXN4, FOXRED1, FRAS1, FREM1, FREM2, FRK, FRMD3, FRMD8, FSAF1, FSD2, FSIP1, FURIN, G2E3, GAB3, GAK, GAL, GALC, GALNT15, GANC, GARIN2, GAS2L1, GAS2L3, GBA2, GBF1, GC, GCC2, GCM2, GEMIN5, GEN1, GGCX, GIT2, GK5, GLB1, GLCCI1, GLDN, GLI3, GLMP, GM2A, GNL3, GOLGA1, GOLGA3, GOLGA4, GOLGB1, GOLIM4, GOLPH3L, GOPC, GP2, GPALPP1, GPAM, GPANK1, GPAT2, GPATCH3, GPATCH4, GPC1, GPR156, GPR39, GPR55, GPR84, GPRC5A, GPRIN1, GPRIN3, GPT, GRAMD1A, GRAMD1B, GRAMD1C, GRAMD4, GRHL2, GRIN2A, GSDMD, GSE1, GSTO2, GSTZ1, GTF3A, GTF3C4, GTF3C6, GTPBP3, GTPBP8, GTSE1, GUCY2C, GUCY2F, GZMA, H1-8, H6PD, HABP2, HABP4, HACD3, HAO2, HAPLN1, HARS2, HASPIN, HAUS5, HAUS8, HCK, HDAC5, HEATR3, HEBP2, HECW1, HEG1, HELB, HELQ, HES6, HFM1, HGFAC, HGS, HIVEP2, HIVEP3, HK3, HMGCL, HMGCR, HOXD1, HPS1, HPS4, HPS5, HR, HROB, HS1BP3, HSD11B1, HSD17B3, HSD17B7, HSDL2, HSH2D, HSPG2, HTT, HUNK, HYLS1, HYOU1, IARS1, IBTK, ICE1, ICE2, IDNK, IDO1, IDO2, IER2, IFIH1, IFNK, IFNLR1, IFT74, IGF2, IGF2R, IGFALS, IGHMBP2, IGSF1, IGSF21, IGSF23, IGSF5, IKBKG, IKZF3, IL12B, IL12RB1, IL1A, IL1RN, IL21, IL21R, IL22RA1, IL22RA2, IL33, IL5RA, IL6, IL7R, IMMP2L, INHA, INHBC, INPP5A, INPP5D, INPP5K, INSYN2A, INTS2, IQCC, IQCN, IQGAP3, IRAK1, IRAK4, IRF2, IRF3, ISG20L2, ISLR2, ITFG1, ITGA2B, ITGAE, ITIH1, ITIH4, ITIH5, ITSN2, JADE3, JAML, JCAD, JMY, KANK1, KANSL3, KAT6A, KATNIP, KCNA1, KCNA10, KCNAB3, KCNMB1, KCNN4, KCNU1, KCNV2, KDM8, KEL, KIAA0586, KIAA1210, KIAA1549, KIAA1614, KIAA1671, KIAA1755, KIF19, KIF24, KIFC2, KIZ, KLC3, KLF1, KLF11, KLHDC7A, KLHL21, KLHL38, KLK6, KMO, KMT2A, KMT2C, KRT84, L3MBTL2, LACTB2, LAG3, LAMA1, LAMA2, LAMA3, LAMA4, LAMC3, LAMP2, LARS1, LBR, LCA5, LCT, LDAH, LDB3, LETM2, LGALS3BP, LHFPL7, LIG1, LIG3, LIG4, LIMCH1, LIMK2, LINS1, LIPC, LIPT2, LMF1, LMNTD1, LMO7, LMOD3, LMTK2, LMTK3, LOXL2, LPCAT1, LPIN1, LPP, LRATD2, LRBA, LRFN2, LRFN4, LRGUK, LRIF1, LRIG3, LRIT1, LRIT2, LRP10, LRP4, LRRC15, LRRC19, LRRC30, LRRC32, LRRC56, LRRC66, LRRC8E, LRRK2, LSS, LTBP1, LTBP2, LTF, LTN1, LUZP1, LVRN, LYPD3, LYPD4, LYPLAL1, LYST, MAMDC4, MAML3, MAN2A1, MANEA, MANSC1, MAP3K20, MAP3K4, MAP7D3, MAPDA, MAPK8IP1, MAPT, MARCO, MARF1, MARK3, MASP2, MAST3, MASTL, MATK, MATN4, MAVS, MBD4, MC2R, MCM3AP, MCMDC2, MDC1, MEAK7, MECR, MEFV, MEGF8, MEOX1, MEP1A, MERTK, MET, METTL24, METTL4, MGLL, MIA3, MICAL1, MIDEAS, MIGA1, MILR1, MIS18BP1, MKI67, MLH3, MLIP, MLPH, MLXIP, MME, MMS19, MOCOS, MOGS, MORN2, MOV10L1, MOXD1, MPDZ, MPHOSPH6, MPHOSPH9, MRAP2, MROH9, MRPL32, MRPL38, MS4A2, MSH2, MST1, MST1R, MSTO1, MTCL1, MTERF2, MTERF3, MTIF2, MTMR11, MTO1, MTRF1, MTRR, MTUS2, MUS81, MVK, MXRA8, MYBBP1A, MYCBPAP, MYDGF, MYLK3, MYO18B, MYO19, MYO9A, MYOC, MYRF, MYT1L, NAA16, NAALAD2, NAF1, NAGK, NAT10, NAV3, NBAS, NBEAL1, NCAPD2, NCAPD3, NCAPG, NCAPG2, NCAPH, NCEH1, NCKAP5, NCOA4, NCOR1, NDRG1, NDUFS3, NECTIN1, NEIL1, NEIL3, NEK4, NEK8, NEMP2, NET1, NFAT5, NFKBID, NFKBIL1, NFXL1, NGLY1, NHSL1, NID2, NISCH, NLRC5, NLRP5, NME8, NMI, NOD1, NOL11, NOM1, NOTCH4, NPAS1, NPAT, NPFFR2, NPHP1, NPHP4, NPHS1, NR0B2, NR1H3, NR6A1, NRDE2, NRIP1, NRROS, NSD1, NSRP1, NT5C, NTN5, NUDCD1, NUDT13, NUDT17, NUDT18, NUP205, NUP210L, NUSAP1, NUTM1, NWD2, NYAP1, OCIAD1, OCRL, ODAD1, OLR1, OMA1, ORC2, ORC3, ORC5, ORC6, OSBP2, OSMR, OSTN, OTOL1, OTUD3, OTUD7B, OVCH2, OXNAD1, OXR1, OXTR, P2RX6, P4HA1, P4HTM, PACS2, PADI1, PADI4, PADI6, PAFAH2, PAICS, PALB2, PALM3, PAPLN, PAPPA, PAPPA2, PAQR8, PARD6B, PARP14, PARP2, PATJ, PBXIP1, PCARE, PCDH12, PCED1B, PCK1, PCK2, PCM1, PDCD1, PDE4DIP, PDIA4, PDXDC1, PDZD2, PDZD8, PDZK1IP1, PECAM1, PEPD, PERM1, PEX1, PEX10, PFAS, PGLYRP2, PHACTR1, PHACTR2, PHF10, PHF14, PHF21A, PHLDB1, PHLDB2, PHRF1, PIF1, PIGG, PIGO, PIGW, PIGZ, PIK3IP1, PIKFYVE, PINK1, PIP5KL1, PIWIL4, PKD1, PKHD1, PKHD1L1, PKN3, PLA2G10, PLA2G2C, PLA2G4E, PLA2R1, PLAAT1, PLAU, PLB1, PLBD1, PLBD2, PLCB3, PLCE1, PLCZ1, PLEKHA4, PLEKHG2, PLEKHG4, PLEKHH1, PLEKHJ1, PLGRKT, PLIN2, PLIN4, PLOD3, PLPP6, PLSCR4, PMEL, PMFBP1, PMS1, PNKP, PNLIP, PNPLA1, PNPLA2, POC1A, POC5, PODN, POLD1, POLDIP3, POLE4, POLI, POLK, POLN, POLR1E, POLR1F, POLR1G, POLRMT, POMT1, POP1, POSTN, POU2F1, PPARGC1B, PPCDC, PPL, PPM1M, PPOX, PPP1R13B, PPP1R15A, PPP1R15B, PPP1R16A, PPP1R1A, PPP1R21, PPP1R26, PPP1R3A, PPP1R42, PPP1R9A, PPP2R5C, PPP6R1, PPP6R3, PPRC1, PPT1, PRDM13, PRDM16, PREPL, PRIMPOL, PRKD1, PRMT2, PRMT2IP, PRMT9, PRODH2, PROS1, PROSER1, PROSER2, PROX2, PRR11, PRR14, PRRC2A, PRRC2C, PRRT3, PRSS23, PRSS36, PRUNE2, PRXL2A, PSD3, PSMD4, PTCH2, PTGDR, PTGR1, PTH2, PTPN22, PTPRC, PTPRF, PTPRN, PTPRQ, PTPRZ1, PUDP, PUS1, PUS7L, PUSL1, PWP1, PXMP4, PYGL, PYROXD2, RAB11FIP2, RAB11FIP3, RAB11FIP4, RAB3GAP2, RABL6, RAD18, RAD51D, RADX, RAG1, RALGAPA2, RAPGEF1, RARS1, RASA1, RASAL1, RASGEF1A, RASGEF1C, RASL11A, RASSF4, RASSF6, RASSF7, RB1CC1, RBBP8NL, RBL2, RBM19, RBM28, RBM33, RBM44, RBM48, RBMS2, RBPJL, RCCD1, RCSD1, RDH12, RDH5, REC8, RECK, RELCH, RELT, REM1, RESF1, RETSAT, REV1, REV3L, REXO1, RFC1, RGS16, RGS18, RGS20, RGS22, RGS5, RGS9BP, RHAG, RHBDD1, RIC8A, RIF1, RIMBP2, RIN1, RINL, RITA1, RMDN2, RNASE6, RNASEL, RNF145, RNF151, RNF17, RNF180, RNF215, RNF32, RNF43, RNF6, ROM1, RP1L1, RPAP1, RPGRIP1L, RPP38, RPS6KC1, RREB1, RRP1B, RSF1, RSPH4A, RTL9, RTN4, RTTN, RUBCNL, RUNX3, RWDD2B, RXRA, RXYLT1, S100PBP, S1PR4, SAAL1, SACK1C, SACK1G, SACK1H, SAMD11, SAMSN1, SART1, SASS6, SAXO1, SAXO4, SAXO6, SCAF11, SCARB2, SCARF1, SCEL, SCLY, SCMH1, SCML2, SCN10A, SCN11A, SCN4A, SCN5A, SCRN1, SCRN3, SDC2, SDC4, SDCBP2, SDK1, SEBOX, SEC16A, SECISBP2, SEL1L3, SELL, SENP5, SERPINA5, SERPINC1, SERPINE1, SERPINE3, SERPINF1, SERPING1, SERPINI1, SETD1B, SETD3, SETD7, SETX, SFI1, SFMBT1, SFSWAP, SFTPB, SH2D5, SH3TC1, SH3TC2, SH3YL1, SHARPIN, SHOC1, SHROOM3, SHROOM4, SI, SIRT5, SIRT6, SKOR1, SKOR2, SLAMF1, SLAMF6, SLC13A2, SLC13A3, SLC15A1, SLC16A4, SLC16A7, SLC17A1, SLC17A5, SLC18A1, SLC19A1, SLC19A2, SLC20A1, SLC22A16, SLC22A7, SLC23A3, SLC24A1, SLC26A9, SLC27A2, SLC27A6, SLC2A12, SLC35A5, SLC35D4, SLC36A2, SLC37A2, SLC37A3, SLC37A4, SLC38A1, SLC38A10, SLC39A4, SLC39A6, SLC3A1, SLC40A1, SLC41A3, SLC43A2, SLC44A4, SLC51A, SLC7A2, SLC7A6, SLC7A6OS, SLC8B1, SLC9A1, SLCO2A1, SLCO4C1, SLFNL1, SLIT3, SLK, SLX4, SMARCAL1, SMC1B, SMO, SMOC2, SMPDL3B, SMTNL1, SMYD4, SNX8, SOCS3, SORBS3, SORL1, SOWAHB, SOX30, SPACA1, SPAG17, SPAG5, SPAG8, SPARCL1, SPATA21, SPC25, SPDL1, SPHKAP, SPI1, SPICE1, SPIDR, SPOCD1, SPP1, SPR, SPTA1, SPTB, SPTY2D1, SRD5A1, SRFBP1, SRGN, SRRD, SSH2, SSR1, ST8SIA1, STAB2, STAC, STAG3, STEAP3, STEAP4, STIL, STIM2, STKLD1, STOX1, STRA6, STRA8, STRN, STRN3, STX18, SUGP1, SULT2B1, SUN2, SUOX, SURF2, SUSD1, SUSD3, SVEP1, SYCP2L, SYDE2, SYNE3, SYNE4, SYNGR4, SYNM, SYNPO2, SYT12, SYT13, SYTL2, SYTL3, SYTL4, SZT2, TACC2, TACC3, TAF1C, TAF2, TANC1, TANGO6, TAP1, TARBP1, TARS2, TASOR, TBATA, TBC1D2, TBC1D22A, TBC1D31, TBC1D5, TBC1D7, TBCD, TBL3, TBX10, TBXT, TCEANC2, TCF25, TCN2, TCOF1, TDP2, TDRD1, TDRD12, TDRD6, TDRD7, TDRD9, TECPR2, TEDC1, TEFM, TEP1, TERF1, TERF2IP, TESK2, TET2, TET3, TEX11, TEX14, TEX35, TEX9, TFF2, TG, TGFBR3, TGM3, THAP12, THBD, THBS2, THEM5, THEMIS2, THSD1, THUMPD2, THY1, TICRR, TIGD5, TIMELESS, TIMP4, TINAGL1, TJAP1, TJP2, TJP3, TK2, TKFC, TLE6, TLR2, TLR6, TLR7, TMC5, TMEM106C, TMEM131L, TMEM132A, TMEM171, TMEM174, TMEM182, TMEM190, TMEM205, TMEM219, TMEM245, TMEM26, TMEM45B, TMEM51, TMEM63C, TMEM74B, TMEM86A, TMF1, TMPRSS11A, TMPRSS13, TMPRSS9, TMTC4, TMX3, TNC, TNFAIP2, TNFRSF11A, TNR, TNS1, TOMM34, TONSL, TOP2A, TOP3A, TOPAZ1, TOPBP1, TOR1AIP1, TOR1AIP2, TOX3, TP53, TP53I13, TPD52, TRADD, TRAF2, TRAF3IP3, TRANK1, TREML2, TRIB1, TRIM29, TRIM32, TRIM58, TRIM59, TRIM65, TRIM68, TRMT1, TRMT13, TRPM4, TRPM6, TRPV1, TRPV6, TSC1, TSC22D1, TSC22D2, TSGA10IP, TSHB, TSHZ3, TSNAXIP1, TSPAN3, TSPAN32, TSPAN8, TSPYL2, TSTD2, TTBK2, TTC22, TTC23, TTC27, TTC28, TTC29, TTC3, TTC5, TTC8, TTF1, TTF2, TTI2, TTLL4, TUBGCP2, TUBGCP6, TULP3, TULP4, TWF1, TXNDC2, TXNRD2, TYK2, TYMS, TYROBP, TYW3, UACA, UBA7, UBE2J2, UBE3B, UBE3D, UBXN1, UBXN10, UGGT2, ULK2, ULK3, UMODL1, UMPS, UNC13D, UNC45A, UNC79, UPRT, URB1, URGCP, UROC1, UROS, USF3, USP11, USP19, USP42, USP44, UTP20, UTRN, UVSSA, VARS2, VASN, VAV1, VAX2, VCF1, VDR, VEPH1, VEZT, VGF, VIL1, VILL, VIPR1, VIT, VMA12, VPS13C, VPS72, VSIG10, VSIG10L, VWF, WAS, WBP2NL, WBP4, WDFY4, WDR25, WDR27, WDR4, WDR44, WDR54, WDR62, WDR72, WDR73, WDR90, WDR97, WEE2, WFDC2, WHAMM, WIPF2, WNT10B, WRAP53, WRAP73, WRN, XDH, XKR9, XPA, XRCC4, XRCC5, XRRA1, XYLT2, YIPF6, YIPF7, YJU2B, YTHDF3, ZBBX, ZBTB11, ZBTB24, ZBTB35, ZBTB4, ZBTB40, ZBTB48, ZBTB49, ZBTB6, ZC2HC1C, ZC3H12A, ZC3H12B, ZC3H12C, ZC3H3, ZC3H8, ZC3HAV1, ZCCHC8, ZCWPW1, ZDHHC1, ZDHHC24, ZFAND2A, ZFAND3, ZFAND4, ZFHX3, ZFPM1, ZFYVE16, ZFYVE26, ZFYVE9, ZHX3, ZMAT1, ZMYND15, ZNF142, ZNF205, ZNF235, ZNF236, ZNF280D, ZNF292, ZNF316, ZNF318, ZNF32, ZNF335, ZNF358, ZNF398, ZNF407, ZNF451, ZNF467, ZNF473, ZNF516, ZNF518A, ZNF598, ZNF606, ZNF667, ZNF697, ZNF777, ZNF786, ZNF804A, ZNF804B, ZNFX1, ZNRF3, ZPBP, ZPR1, ZSCAN10, ZSCAN25, ZSWIM2, ZSWIM3, ZSWIM9, ZW10, ZWILCH
Column: mmc6.xlsx-Table_S5-Unnamed_76

Paper: PMC8980745 (part 23 of 35)
